Paper: PMC5703456
Source: Rummagene, which extracts columns of genes from supplementary tables. Genes are given as human symbols even where the study used another organism, and not in the table's order.

Column: pone.0188071.s001.xlsx-Excluded_host_proteins-Unnamed_4; pone.0188071.s001.xlsx-Excluded_host_proteins-Unnamed_6
Caption: C. burnetii and “sticky” host proteins known to be indiscriminate binders as listed in **S1 Table**  Excluded host proteins.The table provides host proteins known to be indiscriminate binders and eliminated from our yeast two-hybrid high-throughput screen.(XLSX)  Click here for additional data file
Genes (10): ATP1B1 ATP1B3 COMMD1 COPS5 DNAJB1 LAP3 PCNA PGM1 SNRPG ZNF251

Column: pone.0188071.s002.docx-0-Human_gene_ID
Caption: The binary interactions for all human and orthologous murine proteins are detailed in **S2 Table**  Host-pathogen interaction data.The table provides all pairwise interactions detected in the yeast two-hybrid (Y2H) high-throughput screen from the human libraries and the corresponding murine orthologous interactions as well as the pairwise interactions from the complementary pairwise Y2H testing.(DOCX)  Click here for additional data file
Genes (359): ABCA1 ABI1 ACADM ACO1 ACSM2A ADH1B AIDA AK3 ALDH6A1 AMD1 ANGPT1 ANKRD7 ANLN ANXA5 AP3B1 APH1B ARCN1 ARHGAP5 ARHGDIB ARID2 ASCC3 ASPA ASPN ASRGL1 ASS1 ATOSA ATP2B1 ATP6V1D ATP6V1E2 ATRNL1 ATXN10 BAZ2B BBOX1 BBS5 BBS7 BCLAF1 C22orf23 C8orf48 CA2 CALCOCO2 CAPN2 CAPN7 CAST CBY1 CCDC181 CCN4 CCT2 CCT6A CDK14 CDK19 CENPC CEP97 CFAP97 CHRAC1 CLIC1 CLK1 CLK4 CMPK1 CMTM6 COL2A1 COMMD10 COMMD8 COPG2 COPS4 CPD CPSF3 CSDE1 CUL1 CUTC CYB5R4 DCAF6 DCLK1 DCTN6 DENND10 DHX15 DHX8 DHX9 DKK3 DLAT DNAAF11 DNAJA1 DNAJA2 DNAJB11 DNAJB4 DPY30 ECH1 EDNRB EFHC1 EIF1B EIF2AK3 EIF3A EIF4A2 ENKUR ENY2 EPCAM EPHX2 EPRS1 ERLIN2 ETFA ETS2 ETV1 F5 FAM177A1 FAM227B FARSB FASTKD5 FBL FBN1 FCER1G FEZ2 FKBP1A FKBP7 FLNA FLRT2 FMNL2 FRY FRYL FUCA1 FYTTD1 G6PD GABBR2 GANC GDAP2 GDI2 GGH GGNBP2 GK GLUD1 GPAM GPHN GPM6A GPR137C HMOX2 HNRNPA3 HNRNPDL HNRNPH3 HNRNPLL HNRNPM HOOK1 HSPA14 HSPA5 HYLS1 IARS2 IFT81 IFTAP IK INPP1 IST1 ITGA2 ITGAV JAML KATNBL1 KLHL13 KPNA3 KRAS LGMN LHCGR LIN7C LMAN1 LPAR1 LPL LRRC49 LSM5 LTBP1 MACROH2A1 MAGED1 MAN1A1 MAP2K4 MAPK10 MARCHF6 MBNL1 MCCC1 MECOM MERTK MGAM MIGA1 MLLT3 MPDZ MRPL27 MRPL48 MRPS12 MTDH MTIF2 MTTP MYC MYCBP2 NAXE NCKAP1 NEK2 NEMF NFIA NHEJ1 NIFK NLRP14 NPC2 NPM1 NRP1 NUDCD2 NXT1 OCIAD1 OMG OSBPL9 OTUB1 OXCT2 PA2G4 PAH PAPOLA PARP4 PCCA PDZD8 PDZK1 PEX5L PGAM1 PGRMC2 PITRM1 PKD2 PLBD1 PLOD2 PLP1 PLS1 PMS1 PPA1 PPIE PPM1G PPP1R42 PPP2CB PRMT3 PRMT9 PSMA3 PSMA4 PSMA6 PSMA7 PSMB1 PSMC1 PTER PUM1 QKI RAB18 RAI14 RARB RBBP6 RBL2 RBPMS RDM1 RFX5 RGS2 RGS7 RIDA RNF19A RNF2 RNF38 RPRD1B RPS5 RPS8 RPUSD4 RSL24D1 RTN4 RYR3 SAMD9L SAMTOR SAP18 SCAF4 SCEL SCG3 SCN3B SCP2 SEC24B SEH1L SH3BGRL SH3YL1 SINHCAF SKIC8 SKP1 SLC22A24 SLC2A1 SLC35A5 SLC35F1 SLC5A12 SLC7A13 SMARCA2 SNN SNRPA1 SNX5 SPARCL1 SPATA22 SRP9 STAG3 STK39 STMN2 STX8 SYCP1 SYNJ1 SYT4 TARBP1 TCEA1 TCF4 TDP1 TES TFCP2L1 THBS3 TLCD4 TMED10 TMED5 TMEM106B TMEM183A TMIGD1 TMT1A TMX2 TOLLIP TOPBP1 TRAPPC13 TRAPPC3 TRAPPC8 TRIM2 TRIM22 TRIM6 TTR TXN TXNL1 UBAP2L UBE2B UBE2V2 UCHL3 UMOD UNC13B USP47 USP8 VCL VIM VKORC1L1 VPS26A WDR48 WNK1 WWC1 YAE1 YME1L1 ZBED4 ZBTB21 ZBTB4 ZC3H8 ZC3HC1 ZDHHC6 ZFP36L2 ZIC2 ZIM2 ZMYM2 ZNF146 ZNF177 ZNF226 ZNF302 ZNF350 ZNF438 ZNF514 ZNF583 ZNF595 ZNF623 ZNF638 ZNF706 ZNFX1
